Gene lists read by software from the paper's tables and supplementary files (Rummagene). Names were converted to human gene symbols, whatever the organism studied; row order is not kept.

Genes (14): HOXC11, FKBP1A, ZIC2, HOXA1, YES1, TPD52, ARHGAP5, HMGA2, LHX2, CFL2, TRIP13, PGK1, NRBP1, EZH2
Column: 12943_2023_Article_1766.nxml--miRNA_target_genes_protein
Caption: metastasis, invasion, EMT, and drug resistance. CircRNAs are also useful for patient prognosis (Fig. **4**)  Overview of deregulated circRNAs in prostate cancer-ARHGAP5EIF4A3/ETS1ARv7EZH2HOXA1NRBP1FKBP1APGK1SEPT2TRIP13TPD52BMI-1E2F1/WNT2BUSP33/c-MycHMGA2HOXC11LHX2YES1CFL2ZIC2SMAD3/TGFBR2

Paper: PMC10039696
